Paper: PMC6678476
Source: Rummagene, which extracts columns of genes from supplementary tables. Genes are given as human symbols even where the study used another organism, and not in the table's order.

Column: cancers-11-01004.nxml--Unnamed_0
Caption: infiltrate (CD3: p = 0.040, CD8: p = 0.012, and CD68: p = 0.024) (**Table 2**)  Messenger RNA (mRNA) expression of ischemic and vascular markers, and immune infiltrate. The correlation between hypoxia-inducible factor 1-alpha (HIF1a), von Hippel–Lindau (VHL) expression and other genes is shown (based on the n = 64 lesions with data on HIF1a/VHL expression from the Leiden data)mRNAIschemic MarkersHIF1AVHLVascular MarkersVEGFAVEGFBVEGFCPECAM1CD34VWFImmune InfiltrateCD3DCD4CD8ACD68OtherBAP1
Genes (13): BAP1, CD34, CD3D, CD4, CD68, CD8A, HIF1A, PECAM1, VEGFA, VEGFB, VEGFC, VHL, VWF
